Paper: PMC9446481
Gene lists read by software from the paper's tables and supplementary files (Rummagene). Names were converted to human gene symbols, whatever the organism studied; row order is not kept.

Column: Table_1.xls-The_curated_information_406-gene_symbol
Caption: results of the biomarker. The data dictionary for the 33 fields is presented in **Supplementary Table S1**  The data dictionary  Click here for additional data file
Genes (164): SHMT2, EGFL7, LYN, CBX3, PIWIL2, PAICS, VIM, TIMELESS, KIT, WEE1, NKX2-1, TTF1, USP7, PLPP4, EMP2, PTBP1, UBE2C, GNG5, NDRG2, ATRX, GGCT, XRCC5, SF3B1, EGFR, BCL6, FABP7, CCNB2, H2BC12, DIRAS3, ACTN4, POSTN, SOX5, PROM1, CASP8, NTN1, TFPI2, FREM2, LBP, MYO1C, TMEM39A, TFAM, PRKCG, TRIB2, EPS8L1, GDF15, INA, CDKN2A, BCAN, KPNA2, ADGRL4, FBLIM1, HSPA5, TNFSF13, CHI3L1, AMACR, COL4A1, PHF20, LGALS3BP, IDH1, MACC1, APOD, MYB, PARP9, MSI1, VMP1, HOXB9, FRAT1, LGALS1, NTRK2, FLNA, MAP2, SERPINE1, GLS2, GFAP, CCL3, POMGNT1, ADO, SLC39A4, ALDH1A1, MME, CAV1, XRCC2, TNFRSF21, SPAG4, AJAP1, GATAD1, RBFOX3, MYC, GPX2, OLIG2, NOTCH1, CDC25B, PROX1, STOX1, VTN, CTSC, LRRC4, SOCS3, IGSF9B, MMP26, CHST12, PATZ1, SCARF2, NLRC4, ISL2, MCM7, SPP1, FCER1G, MAGED4, WT1, TNFRSF1A, ITGB3BP, HLA-DRA, CRIPTO, RHOJ, PARD6A, CCND1, HMBOX1, FSTL1, PTX3, MSH6, URGCP, FN1, NGF, HOXA13, SRSF1, HDGF, PRKCA, SPDL1, ROCK1, IL33, LRG1, ITGA9, MGMT, TGFBI, NES, PDRG1, CDK2, PIK3CA, CPS1, IL13RA2, PIWIL1, FLVCR1, PTTG1, TNC, MST1, TRIOBP, PLXNB1, SPI1, CD276, AP1S3, HHIP, MTDH, EN1, SOX6, CD74, TIMP1, TPM3, HOXA2, SLAMF1, MDK, ELK3, CTLA4, ADD3

Column: fonc-12-792055.nxml--Gene_symbol
Caption: GFAP (32–38) and miR-21 (39–45) were reported in more than 7 different publications ( **Table 2**)  List of genes/proteins reported as biomarkers/signatures in at least three different studiesGFAPMIR21IDH1MGMTMIR210OLIG2IDH2MAP2MIR124MIR15BMIR181B1MIR221PRKCAS100A8
Genes (8): MAP2, MGMT, OLIG2, GFAP, PRKCA, S100A8, IDH1, IDH2
